Paper: PMC12282235
Gene lists read by software from the paper's tables and supplementary files (Rummagene). Names were converted to human gene symbols, whatever the organism studied; row order is not kept.

Column: jmm-74-01989.nxml-Table_1-Genes
Genes (6): GAPDH TRAF6 FYN LYN TLR4 SRC
